Paper: PMC8972670
Source: Rummagene, which extracts columns of genes from supplementary tables. Genes are given as human symbols even where the study used another organism, and not in the table's order.

Column: 41401_2022_Article_886.nxml--NLRs
Caption: expressed in a variety of renal tissues, and upstream (Table 3) and downstream (Table **4**)  Downstream signalling pathways of NLRs involved in renal diseasesNLRX1NLRC5NLRP6NLRP3NOD2NOD1
Genes (6): NLRX1, NOD1, NOD2, NLRC5, NLRP6, NLRP3
